Paper: PMC9714867
Source: Rummagene, which extracts columns of genes from supplementary tables. Genes are given as human symbols even where the study used another organism, and not in the table's order.

Column: pone.0278664.s001.xlsx-S1_Table-Gene
Caption: described [20]. Gene expression was measured using a custom TagSet for the selected genes (**S1 Table**)  Probe sequences.(XLSX)  Click here for additional data file
Genes (12): AQP3 NFKB1 TLR2 RPS15A IFNG KRT8 TLR4 NOD2 RPS9 GAPDH SLC5A1 FABP2
